Paper: PMC10292018 (part 2 of 2)
Gene lists read by software from the paper's tables and supplementary files (Rummagene). Names were converted to human gene symbols, whatever the organism studied; row order is not kept.

Column: Table3.XLSX-Path_Enrich_Anal_results-Unnamed_43
Caption: Click here for additional data file
Genes (38): RPS3, PSMD14, PSMD11, RPS4X, RCC1, ITGB1, XPO1, RPL12, H2AZ2, H2BC14, RPS2, VDAC1, SNRPB, RPL18, HSP90AB1, RPL17, RPL11, RPL15, H2AC18, SF3B1, RPL14, PDIA3, RPL19, EEF1B2, YWHAG, CTNNB1, RAC1, ALDOC, VDAC2, YWHAH, APEH, YWHAB, SCFD1, XRCC6, EIF4G1, PSMC2, HSP90AA1, RAP1B

Column: Table3.XLSX-Path_Enrich_Anal_results-Unnamed_44
Caption: Click here for additional data file
Genes (40): RPL15, CAP1, MAPRE1, H2AC18, PSMD14, RPL18, PPP1CB, TRAP1, PTBP1, RPL10A, SF3A3, EEF1A1, RCC1, ACAT1, TUBB4B, YWHAQ, VDAC1, YWHAZ, HSP90AB1, TNPO1, RPL13, H4C1, RPL17, CDC42, ALDOA, RPL11, S100A1, RAB6A, PPP2R1A, MLEC, RPL14, RPL19, RPS3, TMPO, RPS3A, ACTR3, PSMD13, CAPZB, HNRNPDL, XRCC5

Column: Table3.XLSX-Path_Enrich_Anal_results-Unnamed_45
Caption: Click here for additional data file
Genes (38): DLAT, PPP1CB, SLC2A1, USP5, CTNNB1, YWHAG, RPS2, EEF1A2, ACTR2, GOT1, SNRNP70, RPL18, RPS3, SURF4, P4HB, HSP90AA1, RPL19, PABPC1, RPS9, RPL14, TOMM70, RPL10A, UBE2I, ITGB1, VPS35, SF3A1, SPTBN1, ACLY, PSMD13, PHB1, ACTR3, ACTR1A, TMPO, RPL17, H2BC14, RPL13, ANP32A, H4C1

Column: Table3.XLSX-Path_Enrich_Anal_results-Unnamed_46
Caption: Click here for additional data file
Genes (39): RPS2, USP14, RAC1, RPL26L1, KPNB1, H4C1, YWHAH, LMNB1, TALDO1, DCXR, VDAC3, ATP5F1A, RPL14, GOT2, SKP1, ACTR1A, RPS7, PSMD12, SNRPA1, VARS1, H2AZ2, HSP90AA1, SNRPB, RBBP4, YWHAB, RPL19, TMED2, PPP2R1A, MYH10, XPO1, RPL17, CYCS, RPL15, ACTR2, RPL10A, SEC13, CLTC, RPL13, RPS9

Column: Table3.XLSX-Path_Enrich_Anal_results-Unnamed_47
Caption: Click here for additional data file
Genes (39): PRPF19, RPS2, SLC25A13, RPL23A, YWHAZ, YWHAE, HSP90AA1, RPL4, DIAPH1, RPL10A, TMED7, CDC42, RPL19, SPTAN1, HSP90B1, DYNC1H1, RPS7, RPS8, TMED2, RAN, SEC61A1, ITGA2, SEC13, RPL13, PPP2R1A, ATP5F1B, PSMD11, CTNNB1, MIF, PTBP1, ALDH1A1, RPL15, VDAC2, SPTBN1, CLTA, RPS9, HSPA8, PPP1CB, RPL18

Column: Table3.XLSX-Path_Enrich_Anal_results-Unnamed_48
Caption: Click here for additional data file
Genes (37): PSMD12, CDC42, MAPK1, YBX1, RPS9, H2BC14, HNRNPH1, COPG1, PCNA, HSD17B10, PLCB3, DARS1, RPL10A, RPS2, RPL18, UGP2, PHB1, RPS5, SNRNP70, ATP5PD, VDAC1, MYH9, ITGA2, CANX, PSMD14, RPS7, NUDC, SKP1, P4HB, RPL15, YWHAB, HSPB1, CTSD, RPS8, RPL17, RAP1B, RPL5

Column: Table3.XLSX-Path_Enrich_Anal_results-Unnamed_49
Caption: Click here for additional data file
Genes (34): RPL17, RPS5, NUDC, MAPK1, SNRPA1, PSMD13, RPL18, XPO1, RPL30, RPS7, PDIA3, SRM, TKFC, RPS9, RPS8, EFTUD2, EEF1G, PSMD11, RPL19, EIF4A1, RPL23A, ELAVL1, TUBB2A, DYNC1H1, PPP2R1A, RPL15, ATP5PB, CDC42, CTSB, RPS6, TOMM70, RPL27A, HMGB2, HNRNPA2B1

Column: Table3.XLSX-Path_Enrich_Anal_results-Unnamed_50
Caption: Click here for additional data file
Genes (32): PCBD1, RPL26L1, PSMD12, RPL19, HMGB1, RPL3, UBE2V1, TUBB4B, ACTR1A, RPS5, RPL23A, EEF1D, TXNDC5, RPS8, PRPF19, RPL17, PSMD14, RPSA, EIF4A3, PRPF8, NSF, RPL18, CAP1, SPTBN1, USP14, RPL10A, RPS7, ATP5F1C, TUBB, PPP2R1A, H4C1, RPS6

Column: Table3.XLSX-Path_Enrich_Anal_results-Unnamed_51
Caption: Click here for additional data file
Genes (33): PSMD13, RPS9, RPS8, LMNB1, COPB2, RPL17, RPSA, PSMD11, TUBB6, RPS5, XPO1, SKP1, GSR, PPIA, RPS6, HNRNPH1, EIF4A3, ACTB, WARS1, RPL7A, TRIM25, RPL10A, MAPRE1, EEF2, CCT2, IARS1, HSPA8, ATP5F1D, RPL19, H4C1, SEC13, RPL32, RPL4

Column: Table3.XLSX-Path_Enrich_Anal_results-Unnamed_52
Caption: Click here for additional data file
Genes (31): RPL13A, RPL10A, XPO1, PSMD12, TALDO1, PFN1, PSMD14, COPA, RPS9, ACTB, RPL26L1, RPSA, ATP5PO, ARPC2, EFTUD2, APRT, RPS5, RPL8, GSPT1, RPS6, DYNC1H1, RPS7, RPL23A, YWHAQ, ALYREF, TNPO1, RPL7A, HSPB1, RPL5, UBE2I, RPL19

Column: Table3.XLSX-Path_Enrich_Anal_results-Unnamed_53
Caption: Click here for additional data file
Genes (32): RPL9, SARS1, XPO1, PSMD11, ASRGL1, GSPT1, ATP5MG, PGRMC1, MAPRE1, PRPF8, PSMD13, RPSA, RPS9, EIF4G1, RPS6, RPL10A, YWHAG, MIF, EEF1A1, COPB1, HSP90AB1, RPL7A, RPL30, YBX1, RPS7, YWHAE, MAPK1, RPL27A, LBR, RPS8, RPL13A, RPL4

Column: Table3.XLSX-Path_Enrich_Anal_results-Unnamed_54
Caption: Click here for additional data file
Genes (31): EIF4G1, EPRS1, RPL5, RPL7A, LMNB1, RPS5, PPP2R1A, NUCLEOLIN, RPSA, GFUS, RPS8, RPL27A, SEC13, VCP, RARS1, HSPA8, PSMD14, RPS9, CTNNB1, UBE2I, RPL37A, IDH2, YWHAH, RAC1, RPL3, CCT8, ELAVL1, RPS7, RPL6, PGM1, RPL13A

Column: Table3.XLSX-Path_Enrich_Anal_results-Unnamed_55
Caption: Click here for additional data file
Genes (27): RPS5, GMDS, RPS6, DSP, DYNC1H1, YWHAE, RPL27A, RPS8, RPL32, CANX, PSMD13, ALYREF, YWHAZ, SPTAN1, XPO1, RPL30, PSMD12, RPL37A, RPL13A, RPL7, YWHAG, RPL7A, RBMX, RAC1, NUCLEOLIN, RPS14, RPS7

Column: Table3.XLSX-Path_Enrich_Anal_results-Unnamed_56
Caption: Click here for additional data file
Genes (25): H2BC14, RPL7A, RPL36, RPSA, RPS8, SRP14, RPS6, CAP1, RPL13A, RPL3, LMNB1, PLEC, YBX1, HIBADH, RPL37A, CNN2, HNRNPA2B1, ACTR3, MAPRE1, PSMD11, SPTAN1, RPS17, RPS14, RPS5, RPL8

Column: Table3.XLSX-Path_Enrich_Anal_results-Unnamed_57
Caption: Click here for additional data file
Genes (26): RPL13A, RPS6, RPSA, RPL32, PSMD14, RPL7A, RAN, ELAVL1, UBE2V1, CAPN1, RPS16, VIM, MSN, RPS14, ACTR2, RPS5, NUCLEOLIN, PABPC1, LMNA, PHGDH, RPS17, RPL38, YWHAG, RPL37A, CAP1, RPL9

Column: Table3.XLSX-Path_Enrich_Anal_results-Unnamed_58
Caption: Click here for additional data file
Genes (25): RPS6, HMGB1, ACAA1, RPL6, EIF4G1, H2AC18, RBMX, RPL8, RPS17, RPSA, RPL13A, EEF1E1, RPL21, H2BC14, HSP90AA1, RPL7A, RPL37A, RPS19, PABPC1, RPS14, GSN, PSMD13, PSMD12, RPS16, PPIA

Column: Table3.XLSX-Path_Enrich_Anal_results-Unnamed_59
Caption: Click here for additional data file
Genes (23): RPL23, RPL13A, C1QBP, RPS17, RAN, RPL18A, EIF4G1, LMNB1, RNASET2, RPL7A, RPS19, NUDC, RPL9, RPL7, PSMD11, AHCY, PSMD12, RPL37A, EEF1A1, RPSA, RPS14, GCN1, RPS16

Column: Table3.XLSX-Path_Enrich_Anal_results-Unnamed_60
Caption: Click here for additional data file
Genes (23): DDOST, RPS14, RPS19, RPS16, RPL22, RPL13A, ALDH4A1, RPL6, TUBB2A, PSMD14, PPIA, RPL7A, RPL37A, EIF4G1, RPL36, CYCS, YWHAZ, PSMD11, RPL18A, RPS18, H2AC18, LMNA, RPS17

Column: Table3.XLSX-Path_Enrich_Anal_results-Unnamed_61
Caption: Click here for additional data file
Genes (23): PSMD14, RPS11, RPL18A, RPL24, RPL38, PSMD13, RPL7, VCL, RPL37A, YWHAE, CDC42, USO1, RPL7A, RPS14, RALA, RPS18, RPS19, RPS16, RPL13A, CTNNB1, RPS17, NUDC, NDUFAB1

Column: Table3.XLSX-Path_Enrich_Anal_results-Unnamed_62
Caption: Click here for additional data file
Genes (25): RPS14, SOD2, RPL13A, ACTB, MSN, LMNB1, RPS18, SARS1, TUBB2A, RPL37A, VCP, SEC11A, CASP6, RPS11, RPS16, TUBB4B, RPL27, RPL36, RPL18A, RPS17, RPS19, RPS10, RPL21, PSMD12, PSMD13

Column: Table3.XLSX-Path_Enrich_Anal_results-Unnamed_63
Caption: Click here for additional data file
Genes (25): RPL28, RPS17, RPS16, RPL38, RPL18A, H2BC14, RPS19, MSN, RPL37A, LGALS3, RPS13, RPS10, RPL23, RPS14, MAPK1, CNN2, PSMD11, PSMD12, PPP2R1A, USO1, SOD1, RPL26L1, TUBB6, RPS11, RPS18

Column: Table3.XLSX-Path_Enrich_Anal_results-Unnamed_64
Caption: Click here for additional data file
Genes (25): RPS18, PSMD11, RPL21, RPS17, CPNE1, CAT, RPS10, RPS12, MSN, BAX, RPL4, TXNRD1, RAB2A, RPS13, RPS19, TUBB4B, ELOB, RPS11, RPL26L1, VIM, RPL22, RPS14, RPL18A, RPS16, PSMD14

Column: Table3.XLSX-Path_Enrich_Anal_results-Unnamed_65
Caption: Click here for additional data file
Genes (24): RPL24, PSMD14, RPS10, RPS12, RPS14, RPS17, RPS11, HNRNPF, HMGB1, RPS26, TNPO1, SOD2, RPL4, RPS13, PSMD13, RPS19, RPL10, RPS18, RPL23, TRIM25, RPL5, RPS16, RPL18A, PPP1CB

Column: Table3.XLSX-Path_Enrich_Anal_results-Unnamed_66
Caption: Click here for additional data file
Genes (24): RPS19, ANXA1, PDHA1, RPS12, RPL18A, RPL12, RPL27, RPL5, RPS13, MIF, PSMD13, RPL30, RPS18, SOD1, RPL22, RPS16, TUBB6, RPS17, RPS26, RPS25, RPS10, RPS11, LBR, LMNB1

Column: Table3.XLSX-Path_Enrich_Anal_results-Unnamed_67
Caption: Click here for additional data file
Genes (24): QDPR, PPP2R1A, RPL11, ANXA2, RPL30, RPS10, RAB2A, RPS16, DHX9, RPS26, RPL26L1, RPS29, RPS25, RPL28, RPL24, RPS18, RPS12, RPS19, RPL18A, RPL3, RPS11, CNN2, RPS13, YWHAZ

Column: Table3.XLSX-Path_Enrich_Anal_results-Unnamed_68
Caption: Click here for additional data file
Genes (24): RPL18A, RPS13, TCP1, RPS19, GGH, TNPO1, DARS1, RPS10, RPL3, H4C1, RPS3, RPS18, ELOB, RPS29, RPS26, RPS25, RPS11, RPL27, RPS12, RPS20, RALA, RPL4, PCBP2, RPL32

Column: Table3.XLSX-Path_Enrich_Anal_results-Unnamed_69
Caption: Click here for additional data file
Genes (24): RPL8, RPS25, RPS11, RPS13, XRCC6, RPL14, RPS26, RPS10, RPS21, SLC3A2, RPL10, RPL5, RPL18A, RPS29, CFL1, TARS1, XPO1, RPL32, SOD2, LBR, RPS20, RPS12, DDX3X, RPS18

Column: Table3.XLSX-Path_Enrich_Anal_results-Unnamed_70
Caption: Click here for additional data file
Genes (24): TUBB, SNRPA1, RPL28, RPS21, RPL12, RPL30, RPL13, RPL8, RPL9, RPS18, RPS10, HMGB1, RPS29, RPS11, RPS12, SOD1, RBBP4, RPL26L1, RPS24, RPS20, RPS26, RPS25, RPS13, XRCC5

Column: Table3.XLSX-Path_Enrich_Anal_results-Unnamed_71
Caption: Click here for additional data file
Genes (25): RPS26, RPS10, SURF4, EIF2S1, PPP2R1A, RPS2, RPN2, RPS4X, RPL11, RPS13, RPL6, RPS29, RPS6KA3, MAPRE1, RPL4, RPL9, RPL3, RPS12, CAT, RPS25, RPS20, RPS21, RPS24, RPS11, VIM

Column: Table3.XLSX-Path_Enrich_Anal_results-Unnamed_72
Caption: Click here for additional data file
Genes (25): RPS21, RPL15, RPL6, RPL5, RPS3A, RPS25, RPS12, LMNA, PPP2R1A, RPS4X, RAC1, RPS3, RPL32, RPL7, MVP, RPS29, RPS24, EIF2S3, RPN1, RPS26, RPS13, RPS10, H4C1, HNRNPF, RPS20

Column: Table3.XLSX-Path_Enrich_Anal_results-Unnamed_73
Caption: Click here for additional data file
Genes (22): RPS21, RPL30, RPS13, RPS24, RPS3A, SKP1, SSR1, ANXA1, RPL8, RPS12, MAPK1, RPL36, RPS26, RPS20, RPS4X, RPS29, SPTAN1, RPL18, RPS25, RPL7, RPL14, CAND1

Column: Table3.XLSX-Path_Enrich_Anal_results-Unnamed_74
Caption: Click here for additional data file
Genes (22): CTSD, RPS29, RPS4X, RPS3A, FBL, RPL36, RPS21, XPO1, RPS24, RPL3, RPL13, HSPA9, RPS12, RPL38, FARSB, RPL9, RPS25, RPS20, PDAP1, RPL17, ANXA2, RPS26

Column: Table3.XLSX-Path_Enrich_Anal_results-Unnamed_75
Caption: Click here for additional data file
Genes (21): RPL32, S100P, RPS24, RPS25, RPS26, CTSB, FBL, TCP1, RPL19, RPS2, RPS4X, RPS20, RPS21, RPL21, RPL6, SSR4, TUBB, RPL38, RPS3A, RPS29, HSPA8

Column: Table3.XLSX-Path_Enrich_Anal_results-Unnamed_76
Caption: Click here for additional data file
Genes (20): RPS25, MAPK1, RPL15, RPS29, RPL10, RPS4X, RPL10A, RPL23, RPL21, CFL1, RPL7, RPS3A, RPS20, NOP2, RPL8, PRDX4, RPS24, RPS21, CAP1, MAPRE1

Column: Table3.XLSX-Path_Enrich_Anal_results-Unnamed_77
Caption: Click here for additional data file
Genes (18): S100A11, RPL18, RPL23, RPS9, RPL9, FBL, CCT2, RPS29, LMNA, RPS3A, RPS21, RPS24, RPS20, EIF4G2, RPL22, RPS4X, H2AC18, RPL12

Column: Table3.XLSX-Path_Enrich_Anal_results-Unnamed_78
Caption: Click here for additional data file
Genes (17): RPS20, RPS21, RPL24, RPS24, RPL17, NOP2, EIF4G1, RPL36, RPL11, APRT, RPS3A, MAPK1, EIF2S1, RPL22, RPL6, RPS7, PA2G4

Column: Table3.XLSX-Path_Enrich_Anal_results-Unnamed_79
Caption: Click here for additional data file
Genes (16): RPL24, RPS24, RPL27, SEC61G, SNRPA1, PGRMC1, EIF2S3, RPS21, EIF2S1, PRDX6, RPS8, RPL19, RPL7, RPL38, RPS4X, RPS3

Column: Table3.XLSX-Path_Enrich_Anal_results-Unnamed_80
Caption: Click here for additional data file
Genes (16): RPL10A, EIF2S3, RPL14, GPI, EIF2S1, RPS5, CCT8, RPS3A, RPS6KA3, SEC61B, RPL21, RPS4X, RPL28, RPL27, RPS24, GLS

Column: Table3.XLSX-Path_Enrich_Anal_results-Unnamed_81
Caption: Click here for additional data file
Genes (14): EIF2S3, PPP2R1A, RPL23, RPL13, RDX, RPL36, RPS3A, RPS9, RPS4X, RPL28, QARS1, DYNC1H1, RPS6, PYGB

Column: Table3.XLSX-Path_Enrich_Anal_results-Unnamed_82
Caption: Click here for additional data file
Genes (12): RPL22, RPS2, RPL38, RPS7, RPS3A, SERPINB1, RPSA, CLTC, RDX, RPS4X, SRP14, SKP1

Column: Table3.XLSX-Path_Enrich_Anal_results-Unnamed_83
Caption: Click here for additional data file
Genes (12): RPS8, CLTC, RPL24, CLTA, ANXA2, MARS1, RPS3A, RPL21, EIF4G1, RPL15, HSPA9, CAPN1

Column: Table3.XLSX-Path_Enrich_Anal_results-Unnamed_84
Caption: Click here for additional data file
Genes (11): RPL23, RPS3A, RPL18, RPS5, RPL27, SERPINB6, CLTA, ELOB, ACAA1, RPL7A, HSPA8

Column: Table3.XLSX-Path_Enrich_Anal_results-Unnamed_85
Caption: Click here for additional data file
Genes (10): TMT1A, RPL17, RPL22, RPL10, RPS6, RPL28, MAPK1, RPL13A, EEF1A1, ELOB

Column: Table3.XLSX-Path_Enrich_Anal_results-Unnamed_86
Caption: Click here for additional data file
Genes (9): PRDX3, GSN, RPL24, RPL10, UBE2V1, RPL37A, RPSA, RPL12, RPL19

Column: Table3.XLSX-Path_Enrich_Anal_results-Unnamed_87
Caption: Click here for additional data file
Genes (9): PRDX2, RPS14, PPIA, RPL27, RPL10A, EIF4G1, RPL12, TUBB4B, RPL11

Column: Table3.XLSX-Path_Enrich_Anal_results-Unnamed_88
Caption: Click here for additional data file
Genes (9): RPS17, VCL, RPL28, RPS9, RPL11, PRDX5, RPS3, HSPA1B, RPL7A

Column: Table3.XLSX-Path_Enrich_Anal_results-Unnamed_89
Caption: Click here for additional data file
Genes (9): RPL13A, RPS16, RPS3, RPL14, LAMP2, PRDX1, RARS1, VCP, GLUD1

Column: Table3.XLSX-Path_Enrich_Anal_results-Unnamed_90
Caption: Click here for additional data file
Genes (9): RPS7, RPL37A, SERPINH1, OGDH, RPL13, PSMD12, RPL14, ILF2, RPS19

Column: Table3.XLSX-Path_Enrich_Anal_results-Unnamed_91
Caption: Click here for additional data file
Genes (9): IVD, RPS2, RPL13, PSMD11, PSAP, RPL18A, ST13, RPS8, RPS14

Column: Table3.XLSX-Path_Enrich_Anal_results-Unnamed_92
Caption: Click here for additional data file
Genes (9): RPS17, RAB6A, RPL10, RPS5, RPS2, PRDX6, PSMD14, RPL15, RPS18

Column: Table3.XLSX-Path_Enrich_Anal_results-Unnamed_93
Caption: Click here for additional data file
Genes (9): PKM, RPL15, PSMD13, RPS6, ELOB, RPL12, RPS11, RPS16, RPL18

Column: Table3.XLSX-Path_Enrich_Anal_results-Unnamed_94
Caption: Click here for additional data file
Genes (9): RPL18, RPL10, CPPED1, RPSA, RPS10, RPL17, CNN2, RPL11, RPS19

Column: Table3.XLSX-Path_Enrich_Anal_results-Unnamed_95
Caption: Click here for additional data file
Genes (9): RPS3, GGH, RPL12, RPL19, RPL17, RPS13, RAB10, RPL18A, EIF4G1

Column: Table3.XLSX-Path_Enrich_Anal_results-Unnamed_96
Caption: Click here for additional data file
Genes (9): RPL19, RPS12, RPS18, RPL10A, RPL7A, PFKL, DDX3X, RPL14, RPL11

Column: Table3.XLSX-Path_Enrich_Anal_results-Unnamed_97
Caption: Click here for additional data file
Genes (9): RPL13A, RPS3, PRKCSH, RPL10A, RPS26, VAPA, RPS11, RPL13, CFL1

Column: Table3.XLSX-Path_Enrich_Anal_results-Unnamed_98
Caption: Click here for additional data file
Genes (9): RPS2, RPS25, RPS10, SARS1, IMPDH2, RPL14, CFL1, RPS9, HMGB1

Column: Table3.XLSX-Path_Enrich_Anal_results-Unnamed_99
Caption: Click here for additional data file
Genes (9): RPS29, PNP, RPS7, CKB, RPS13, RPL13, CAT, RPL37A, RPS9

Column: Table3.XLSX-Path_Enrich_Anal_results-Unnamed_100
Caption: Click here for additional data file
Genes (9): RPL15, RPS2, MVP, SEC11A, RPS8, RPS12, RPS20, FTH1, RPS7

Column: Table3.XLSX-Path_Enrich_Anal_results-Unnamed_101
Caption: Click here for additional data file
Genes (9): RPL15, RPL18, PFN1, RPS5, RPS8, RPS14, CAND1, RPS21, KRT1

Column: Table3.XLSX-Path_Enrich_Anal_results-Unnamed_102
Caption: Click here for additional data file
Genes (9): RPS5, RPL18, MGST1, RPS17, PFN2, RPS6, RPL17, RPS24, PDAP1

Column: Table3.XLSX-Path_Enrich_Anal_results-Unnamed_103
Caption: Click here for additional data file
Genes (9): RPS4X, RPS6, RPSA, RPS26, MLEC, RPS16, RPL17, S100P, RPL19

Column: Table3.XLSX-Path_Enrich_Anal_results-Unnamed_104
Caption: Click here for additional data file
Genes (9): PRKDC, VAT1, RPSA, RPL19, RPS3A, RPS25, RPS19, GSR, EIF4G1

Column: Table3.XLSX-Path_Enrich_Anal_results-Unnamed_105
Caption: Click here for additional data file
Genes (8): RPS29, PRDX4, GSR, AGMAT, EIF4G1, RPL7A, GDI2, RPL18A

Column: Table3.XLSX-Path_Enrich_Anal_results-Unnamed_106
Caption: Click here for additional data file
Genes (8): TUBB, HSPA1B, RPL13A, RPS20, RPL10A, RPL7A, RPS18, S100A11

Column: Table3.XLSX-Path_Enrich_Anal_results-Unnamed_107
Caption: Click here for additional data file
Genes (8): PA2G4, RPL37A, RPL10A, RPS21, RPS11, RPL13A, RPS9, NME2

Column: Table3.XLSX-Path_Enrich_Anal_results-Unnamed_108
Caption: Click here for additional data file
Genes (8): RPL37A, PRDX6, ALDOC, RPS10, RPS24, RARS1, RPS6KA3, RPS9

Column: Table3.XLSX-Path_Enrich_Anal_results-Unnamed_109
Caption: Click here for additional data file
Genes (7): RPS14, RPS7, RPS6KA3, GPI, ALDOA, RPS4X, RPS13

Column: Table3.XLSX-Path_Enrich_Anal_results-Unnamed_110
Caption: Click here for additional data file
Genes (7): RPS17, RPS14, RPS3A, RPS12, RAB7A, PYGB, RPS8

Column: Table3.XLSX-Path_Enrich_Anal_results-Unnamed_111
Caption: Click here for additional data file
Genes (6): RPS5, RPS17, SERPINB1, CSTB, RPS16, RPS26

Column: Table3.XLSX-Path_Enrich_Anal_results-Unnamed_112
Caption: Click here for additional data file
Genes (6): ANXA2, RPS25, RPS19, RPS16, RPS6, PTGES2

Column: Table3.XLSX-Path_Enrich_Anal_results-Unnamed_113
Caption: Click here for additional data file
Genes (6): RPS19, COPB1, RPSA, RPL18A, SERPINB6, RPS29

Column: Table3.XLSX-Path_Enrich_Anal_results-Unnamed_114
Caption: Click here for additional data file
Genes (7): HSPA8, RPL7A, RPS20, RPL18A, STIP1, TMT1A, RPS18

Column: Table3.XLSX-Path_Enrich_Anal_results-Unnamed_115
Caption: Click here for additional data file
Genes (7): RPS11, RPL13A, IDH1, GSN, RPS18, BAG2, RPS21

Column: Table3.XLSX-Path_Enrich_Anal_results-Unnamed_116
Caption: Click here for additional data file
Genes (7): SARS1, DIAPH1, RPS24, RPL7A, TUBB4B, RPS11, RPS10

Column: Table3.XLSX-Path_Enrich_Anal_results-Unnamed_117
Caption: Click here for additional data file
Genes (7): SLC2A3, RPS10, QARS1, TST, HSPA1B, RPL13A, RPS13

Column: Table3.XLSX-Path_Enrich_Anal_results-Unnamed_118
Caption: Click here for additional data file
Genes (6): SEC61G, RPS13, RPL37A, CFL1, RPS12, CKAP4

Column: Table3.XLSX-Path_Enrich_Anal_results-Unnamed_119
Caption: Click here for additional data file
Genes (7): SEC61B, RBBP4, EZR, PDXK, PDHB, RPS12, LAMP2

Column: Table3.XLSX-Path_Enrich_Anal_results-Unnamed_120
Caption: Click here for additional data file
Genes (6): MAPK1, ILF2, PFN1, NARS1, TXNRD1, EZR

Column: Table3.XLSX-Path_Enrich_Anal_results-Unnamed_121
Caption: Click here for additional data file
Genes (6): DNAJA2, PFN1, PSAP, PFN2, ASS1, TUFM

Column: Table3.XLSX-Path_Enrich_Anal_results-Unnamed_122
Caption: Click here for additional data file
Genes (6): RPS6KA3, EIF2S1, PSAT1, RAB6A, PFN2, MYL12A

Column: Table3.XLSX-Path_Enrich_Anal_results-Unnamed_123
Caption: Click here for additional data file
Genes (5): RPS14, MYL12A, EIF2S3, PKM, SPTBN1

Column: Table3.XLSX-Path_Enrich_Anal_results-Unnamed_124
Caption: Click here for additional data file
Genes (5): SPTBN1, RPS4X, CPPED1, RPS17, RPS26

Column: Table3.XLSX-Path_Enrich_Anal_results-Unnamed_125
Caption: Click here for additional data file
Genes (5): RPS26, RPS25, MARS1, RPS16, RAB10

Column: Table3.XLSX-Path_Enrich_Anal_results-Unnamed_126
Caption: Click here for additional data file
Genes (5): RPS25, RPS3A, RPS19, PFKL, RPS29

Column: Table3.XLSX-Path_Enrich_Anal_results-Unnamed_129
Caption: Click here for additional data file
Genes (5): RPS21, RPS6KA3, RPS24, H4C1, RPS11

Column: Table3.XLSX-Path_Enrich_Anal_results-Unnamed_130
Caption: Click here for additional data file
Genes (5): PNP, RPS10, RPS24, MYH10, RPS11

Column: Table3.XLSX-Path_Enrich_Anal_results-Unnamed_131
Caption: Click here for additional data file
Genes (5): PPP2R1A, RPS13, RPS10, MYH10, HSPA8

Column: Table3.XLSX-Path_Enrich_Anal_results-Unnamed_132
Caption: Click here for additional data file
Genes (5): RPS4X, RPS13, RPS12, HSPA8, FTH1

Column: Table3.XLSX-Path_Enrich_Anal_results-Unnamed_133
Caption: Click here for additional data file
Genes (5): RPS12, RPS3A, ALDH7A1, RPS4X, SKP1

Column: Table3.XLSX-Path_Enrich_Anal_results-Unnamed_134
Caption: Click here for additional data file
Genes (5): TXN, PYCR1, KRT1, DNM2, RPS3A

Column: Table3.XLSX-Path_Enrich_Anal_results-Unnamed_135
Caption: Click here for additional data file
Genes (5): RPS26, MGST1, ACADSB, DNM2, MYH9

Column: Table3.XLSX-Path_Enrich_Anal_results-Unnamed_136
Caption: Click here for additional data file
Genes (5): TXN, MYH9, RPS25, MAPK1, RPS26

Column: fmolb-10-1128320.pdf-2-COX7A2
Genes (28): HSPE1, MARCKS, LDHA, PMPCA, PTGES2, ATP5F1C, HSP90B1, PSMD12, HYOU1, PDIA4, ETFA, UQCRC1, OCIAD2, EIF4G2, NAP1L1, SRSF9, ATP5MK, DDX3X, PDIA6, ANXA5, MT-CO2, IARS1, EIF4B, HIBADH, HSPA5, HSD17B10, LGALS7, PTGES3

Column: fmolb-10-1128320.pdf-3-Gene_names
Genes (15): H2AZ2, SERBP1, GPI, PTMA, RPL17, ALDOA, KRT9, P4HA1, FABP1, KRT1, ATP5F1D, NDRG1, KRT2, KRT10, ALDOC
